Paper: PMC13642350
Gene lists read by software from the paper's tables and supplementary files (Rummagene). Names were converted to human gene symbols, whatever the organism studied; row order is not kept.

Column: 41467_2026_77467_MOESM4_ESM.xlsx-Figure_3a-Unnamed_1
Genes (157): CTCF, APC, BRD4, KMT2B, ESR1, LRP1B, SOX2, CDK12, NOTCH3, ETV5, NTRK3, NFE2L2, VEGFA, PPP2R1A, NRG1, GATA2, CHD4, SPOP, DDR1, PTCH1, IDH2, ALK, CDKN2A, DLL3, PPP2R2A, MSH2, EP300, CTNNB1, PLCB4, POLE, MAP3K1, AMER1, SUFU, NFKBIA, PRKDC, JAK1, ERBB4, PARP1, ATR, RB1, PALB2, PIK3R2, PPM1D, ERBB3, KRAS, STAG2, FLT4, AXIN2, BUB1B, JAK3, HGF, PDCD1, PDK1, NOTCH2, CCNE1, MYCN, FGFR3, CBL, KMT2C, TSC2, PKHD1, SRC, DOT1L, ERBB2, AR, PLK1, CEP57, BRCA2, TUBB3, CYLD, FLT1, TPMT, EPHA5, FLT3, GRM3, PDGFRB, FAT1, PRSS1, ASXL1, PIK3R1, PIK3CA, DNMT3A, MRE11, CDC73, ERCC3, MED12, EXT1, FOXA1, ERCC4, PTEN, FGFR4, CHD8, CXCR4, ATRX, NPM1, EZH2, PBRM1, MYC, MET, KDM5A, DICER1, SMARCA4, CD74, LHCGR, NBN, NAT1, CHEK2, PTPN13, GATA3, PMS2, MAP3K4, GATA6, DDR2, TP53, MECOM, KIT, AXL, NF1, RECQL4, MTOR, ARID2, KDR, FBXW7, TERT, ATM, MSH6, RHBDF2, RELN, BMPR1A, SDHC, LZTR1, QKI, JARID2, SF3B1, FGFR2, ARID1A, WRN, CDKN2B, GRIN2A, TOP2A, FANCE, SEPTIN9, TNFAIP3, TACC3, FANCA, STK11, BRCA1, PRDM1, NTRK2, RRM1, MGMT, PRKACA, CREBBP, INPP4B, TET2, NOTCH1, SETD2

Column: 41467_2026_77467_MOESM4_ESM.xlsx-Figure_3b-Figure_3b
Genes (15): MYC, ARID1A, TP53, ERBB3, ID1, RECQL4, CTNNB1, BRCA1, BRCA2, PIK3R1, RB1, PTEN, PIK3CA, SETD2, FAT1

Column: 41467_2026_77467_MOESM4_ESM.xlsx-Figure_6a-Unnamed_3
Genes (32): CBL, CYP2D6, TERT, CHD4, KRAS, TP53, EPAS1, FGFR3, ATRX, GRIN2A, EP300, PLK1, PDGFRA, NTRK3, PIK3R2, BRCA2, TFEB, JAK3, PTEN, PIK3CB, BMPR1A, GATA6, FANCI, MYCN, DICER1, GATA2, PMS2, PIK3CA, ERBB4, FBXW7, RELN, NTRK2
